Paper: PMC10715977
Source: Rummagene, which extracts columns of genes from supplementary tables. Genes are given as human symbols even where the study used another organism, and not in the table's order.

Column: main.nxml--Gene
Caption: 2D6 (CYP2D6), the enzymatic pathway responsible for metabolizing propranolol and mexiletine, by pharmacogenomic testing (**Table 1**)  Selected Maternal and Fetal Pharmacogenomic ResultsCYP1A2CYP2B6CYP2C9CYP2C19CYP2D6CYP3A4UGT1A1
Genes (7): CYP3A4, UGT1A1, CYP2D6, CYP2C9, CYP2B6, CYP2C19, CYP1A2
